Gene lists read by software from the paper's tables and supplementary files (Rummagene). Names were converted to human gene symbols, whatever the organism studied; row order is not kept.

Genes (41): CALB2, CDH4, CNTNAP2, DCX, DLX1, DLX2, DLX5, ENC1, EOMES, ERBB4, ETV1, FABP7, FADS2, FEZF2, FOXG1, FOXP1, GAP43, GFAP, GRIK2, HOXA4, LBX1, LHX2, LMO4, MECP2, NES, NKX2-1, NPY, NRGN, PAX6, PLXNA2, RELN, SATB2, SHANK3, SOX10, SOX2, SST, SYNGAP1, TBR1, TPP1, VIM, ZIC1
Column: 41467_2024_54034_MOESM3_ESM.xlsx-Supplemental_Data_S3-Supplemental_Data_S3_In_situ_hybridisation_data_available_for_volumetric_reconstruction

Genes (2063): AACS, ABAT, ABCA3, ABCA5, ABCB10, ABHD12, ABHD2, ABHD4, ABHD6, ABL1, ABLIM1, ABLIM2, ABLIM3, ABR, ABRAXAS1, ABTB2, ACAA2, ACADM, ACADVL, ACAT2, ACKR1, ACLY, ACOT2, ACOT4, ACSF3, ACSL4, ACSS1, ACTC1, ACTL6A, ACTN1, ACTN2, ACTN4, ACTR3C, ADAMTS5, ADAMTS9, ADCY3, ADCY7, ADD3, ADGRB1, ADGRB3, ADGRG1, ADGRG6, ADGRV1, ADH5, ADHFE1, ADI1, ADM2, ADORA2B, ADSL, ADSS1, AFF2, AGA, AGAP2, AGAP3, AHCYL1, AIDA, AIM2, AK1, AK4, AKAP13, AKAP6, AKR1C1, AKR1C3, AKR1C4, AKT3, ALCAM, ALDH7A1, ALDOC, AMFR, AMIGO2, AMOTL2, AMPH, AMT, ANG, ANK3, ANKH, ANKIB1, ANKRD35, ANKRD37, ANKRD45, ANKRD9, ANKS1B, ANO6, ANOS1, ANTXR1, ANXA6, AP1M1, AP1S1, AP2A2, AP2B1, AP3D1, AP3M2, AP5S1, APAF1, APC2, APCDD1, APLP2, APMAP, APOE, APOO, ARAP1, ARAP2, ARFIP1, ARHGAP12, ARHGAP26, ARHGAP42, ARHGEF12, ARHGEF17, ARHGEF4, ARID5B, ARL4A, ARL4C, ARL6IP5, ARL9, ARMC8, ARMCX1, ARMCX6, ARV1, ASAH1, ASAP3, ASCC1, ASCL1, ASCL2, ASGR1, ASIC2, ASS1, ASTN1, ATF2, ATF7, ATF7IP, ATG10, ATG16L2, ATOH7, ATP1A1, ATP1A2, ATP1A3, ATP1B1, ATP1B2, ATP1B3, ATP2A2, ATP2B1, ATP2B4, ATP6AP1, ATP6V0A1, ATP6V0E2, ATP6V1A, ATP6V1B2, ATP6V1E1, ATP6V1E2, ATP6V1G2, ATP9A, ATP9B, ATR, ATRAID, ATXN1, ATXN10, AVPI1, AXIN2, AXL, AZI2, B2M, B3GLCT, B3GNT2, B4GALT1, B4GALT2, B4GAT1, B9D1, BAALC, BACH1, BAG2, BAG5, BAG6, BAIAP2, BAMBI, BANP, BARD1, BASP1, BAZ2B, BBIP1, BBOF1, BBX, BCAN, BCHE, BCL2, BCL7C, BDH2, BEAN1, BEND5, BEX5, BHLHE40, BHLHE41, BICD2, BLCAP, BLOC1S3, BMF, BMP6, BMP7, BMPR1B, BNIP1, BOK, BOLA3, BOP1, BORCS5, BRD1, BRINP1, BRINP2, BRINP3, BTBD1, BTBD17, BTBD6, BTBD8, BTG2, BTG3, BUB3, BZW2, C11orf96, C12orf76, C14orf132, C15orf61, C17orf58, C18orf54, C1orf115, C1orf226, C2, C20orf96, C2CD4C, C2orf15, C2orf72, C8orf34, C8orf48, CA10, CA14, CABLES1, CACNA1C, CACNA2D2, CACNB4, CADM3, CALB1, CALB2, CALHM2, CALHM6, CAMK1G, CAMK2N1, CAMK2N2, CAMKK1, CAND2, CAPG, CAPN10, CAPS2, CARD19, CARM1, CARMIL3, CASK, CASP3, CASP6, CASP7, CASP9, CAST, CBFA2T3, CBLN1, CBLN2, CBX2, CCDC148, CCDC152, CCDC160, CCDC184, CCDC191, CCDC24, CCDC28B, CCDC3, CCDC30, CCDC74B, CCDC8, CCDC85A, CCDC92, CCND2, CCNE1, CCNJL, CCT5, CCT6B, CCZ1B, CD300A, CD55, CD9, CD99, CDC42BPA, CDC42EP4, CDCA4, CDCA7, CDH1, CDH11, CDH12, CDH13, CDH18, CDH22, CDH6, CDH9, CDK14, CDK20, CDK2AP1, CDK4, CDK5RAP2, CDK6, CDKAL1, CDKN1B, CDKN1C, CDS1, CDS2, CDYL2, CEBPA, CEBPB, CEBPD, CELF4, CENPF, CENPH, CENPN, CENPVL3, CEP83, CFAP206, CFAP263, CFAP298, CFAP91, CFLAR, CGNL1, CGREF1, CGRRF1, CHADL, CHCHD10, CHD7, CHFR, CHMP2B, CHN1, CHODL, CHPF2, CHRD, CHRDL1, CHRM1, CHRM3, CHRNA4, CHRNB1, CHST14, CHST2, CHST7, CHST8, CIAO2A, CIB1, CIC, CIRBP, CISH, CIT, CITED1, CITED4, CKAP2, CLASP2, CLCN4, CLCN5, CLEC16A, CLIC1, CLIP2, CLMB, CLNS1A, CLSTN1, CLSTN2, CLU, CMC4, CMIP, CMPK2, CMSS1, CMTM4, CNIH4, CNKSR3, CNOT4, CNR1, CNRIP1, CNTFR, CNTN2, COG5, COL18A1, COL1A2, COL20A1, COL4A2, COL4A5, COL5A2, COL9A3, COLGALT2, COMP, COMT, COMTD1, CORO1C, COX7A1, CPAMD8, CPEB1, CPLX1, CPNE4, CPNE5, CPNE6, CPNE8, CPPED1, CPSF3, CRADD, CRB1, CREB3L2, CREB3L4, CRIPT, CRLF1, CRLF3, CRLS1, CRNKL1, CRTAP, CRY2, CRYAB, CRYGA, CRYGD, CRYM, CSPG4, CTBP1, CTDSP1, CTHRC1, CTIF, CTNNA1, CTNNBIP1, CTSH, CTSL, CTTNBP2, CTTNBP2NL, CTXN2, CUEDC1, CUX1, CX3CL1, CXCL12, CXCR4, CXXC4, CXXC5, CYB561, CYBRD1, CYFIP1, CYP20A1, CYP26A1, CYP26B1, CYTH2, DAAM2, DACH1, DACH2, DACT3, DARS1, DBNDD1, DCAF4, DDAH1, DDIAS, DDIT3, DDIT4, DDX46, DDX49, DDX52, DEAF1, DECR1, DELE1, DENND2B, DEPDC1B, DERA, DEXI, DGKB, DHDH, DHRS7, DHRSX, DHX32, DIAPH3, DIO2, DIP2C, DIRAS2, DIS3L, DKK1, DLEU7, DLG3, DLX2, DMRTA2, DNAJA1, DNAJB1, DNAJB2, DNAJC12, DNAJC19, DNLZ, DNMBP, DNPH1, DOCK1, DOCK11, DOCK4, DOK1, DOK6, DOT1L, DPCD, DPF1, DPF3, DPH2, DPP7, DRC11, DSCAM, DSCC1, DST, DSTYK, DTNA, DTWD1, DTX4, DUSP16, DUSP18, DUSP2, DUSP23, DUSP26, DUSP4, DUT, DYNC1H1, DYNLT3, DYRK2, DYRK3, DZIP3, EBF1, EBNA1BP2, EBP, ECHDC2, ECHDC3, ECI1, ECI2, ECPAS, ECRG4, EDA, EDNRA, EDNRB, EFEMP2, EFHD2, EFL1, EFNA2, EFNA5, EFNB2, EFNB3, EFS, EGLN3, EGR1, EHBP1L1, EHD1, EHD3, EHD4, EIF2S2, EIF4A2, EIF4E3, EIF4EBP1, ELAPOR1, ELAVL1, ELAVL4, ELL2, ELMO1, ELMOD1, ELN, ELOB, ELP2, EMG1, EMID1, EMILIN2, EMX2, ENDOG, ENKD1, ENTPD6, EPB41L5, EPDR1, EPHA4, EPHA7, EPHB1, EPHX4, EPN2, ERBB4, ERFE, ERGIC3, ERICH2, ERICH3, ESRRG, ETFB, ETS2, EVI5, EVL, EXOC4, EXTL3, EYA2, EZR, F11R, F12, FAAH2, FAM107A, FAM110B, FAM110C, FAM114A1, FAM120AOS, FAM131A, FAM133A, FAM149A, FAM151B, FAM163B, FAM167B, FAM168A, FAM169A, FAM174B, FAM181B, FAM20B, FAM216A, FAM222A, FAM241A, FAM24B, FAM43B, FAM47E, FAM78B, FAM89A, FANCE, FANCF, FAR2, FARP1, FAS, FAT1, FAT3, FAXDC2, FBLL1, FBLN5, FBXL7, FBXO15, FBXO16, FBXO17, FBXO31, FBXO32, FBXO41, FBXO6, FBXW7, FCHSD2, FEZ2, FGD1, FGD3, FGD5, FGF2, FGF7, FGFR2, FGGY, FIBIN, FIGN, FITM2, FKBP10, FLAD1, FLRT1, FLRT2, FLRT3, FNDC10, FNDC11, FNDC4, FNDC5, FOCAD, FOXO1, FOXP2, FRAS1, FRMD4A, FRS3, FRY, FRZB, FST, FTL, FUNDC1, FUOM, FZD1, FZD2, FZD4, G0S2, GAB1, GABPB1, GABRA1, GABRA2, GABRB1, GABRG1, GABRG2, GABRG3, GADD45G, GAL3ST1, GALK1, GALNT15, GALNT16, GALT, GAPDH, GARNL3, GAS2L1, GAS2L3, GASK1B, GBE1, GCHFR, GCLC, GCNT2, GDPD1, GDPD5, GET4, GFPT2, GGACT, GGCX, GGNBP2, GGTA1, GIT2, GJA1, GLDC, GLI3, GLIPR1, GLIPR2, GLRB, GLT1D1, GLT8D2, GLTP, GMCL1, GMPR2, GNAI1, GNAI2, GNAO1, GNAS, GNAZ, GNB1L, GNB5, GNG3, GNG4, GNG5, GNPTAB, GOLIM4, GPER1, GPI, GPM6B, GPR155, GPR162, GPR26, GPR37, GPR68, GPRC5B, GPRIN2, GRAMD1A, GRAMD1C, GRB14, GREB1, GRIA4, GRIK1, GRIN2A, GRIN3A, GRK3, GRK4, GRK5, GRM1, GRM3, GRN, GRSF1, GSK3A, GSTK1, GSTO1, GSTT1, GTF2IRD2, GTPBP1, GUK1, GYG1, H2AC11, H2AC17, H2AZ1, H2BC12, HACL2, HAGHL, HAUS6, HBP1, HCN3, HCN4, HDAC5, HDDC2, HENMT1, HEPH, HES5, HES6, HEXB, HGS, HHIPL1, HIGD2A, HIP1R, HIVEP1, HK1, HLA-B, HLA-DRB1, HLA-DRB3, HMG20B, HMGCL, HMGCS1, HMMR, HNMT, HNRNPK, HNRNPU, HPCAL1, HPCAL4, HPDL, HPF1, HPRT1, HR, HRH2, HS3ST1, HS6ST1, HS6ST2, HSD17B1, HSD17B11, HSD17B8, HSPA2, HSPA8, HSPB1, HSPB2, HTRA1, HYAL3, ICA1, ID4, IDNK, IER3, IFFO2, IFI27, IFI27L1, IFI27L2, IFI44L, IFIT1, IFIT2, IFNGR2, IGDCC4, IGF1, IGFBP5, IGFBPL1, IGFLR1, IGSF11, IGSF21, IGSF9B, IKBIP, IL13RA1, IL13RA2, IL17RA, IL17RB, IL1RAPL1, IL27RA, IMPA2, INHBB, INPP4B, INPP5D, INPPL1, INSM1, INSYN1, INSYN2A, IPCEF1, IPO5, IQCK, IQSEC2, IQSEC3, IRF9, IRS1, ITFG2, ITGA6, ITGA7, ITGA9, ITGB1, ITGB3BP, ITGB5, ITM2A, ITPKB, ITPKC, ITPRID2, ITPRIPL2, IVNS1ABP, JADE1, JAG1, JAG2, JAK1, JAM2, JAM3, JCAD, JDP2, JHY, JPH3, JUNB, KANK1, KANK3, KAT2B, KATNA1, KBTBD11, KCNA5, KCNAB1, KCNC1, KCNC2, KCND2, KCNE5, KCNF1, KCNH3, KCNIP1, KCNIP3, KCNJ8, KCNK1, KCNK3, KCNMA1, KCNMB2, KCNN2, KCTD1, KCTD12, KCTD16, KCTD8, KCTD9, KDM3A, KEAP1, KIAA0319, KIAA1958, KIF1A, KIF1B, KIF26A, KIF26B, KIF5A, KIF6, KIFBP, KIFC2, KIRREL2, KIRREL3, KITLG, KLF12, KLF15, KLHDC8A, KLHDC8B, KLHDC9, KLHL13, KLHL15, KLHL35, KLHL4, KNDC1, KRABD4, KREMEN1, KRTAP10-10, LACTB2, LAMA1, LAMB2, LAMP2, LAMP5, LANCL2, LARGE1, LARP6, LASP1, LCORL, LDB2, LDLRAD4, LGALSL, LGI1, LGR4, LHFPL2, LHFPL3, LHFPL6, LHPP, LHX2, LHX6, LIMCH1, LIMK2, LINGO1, LINGO2, LITAF, LIX1, LIX1L, LMAN2, LMLN, LMNA, LMO1, LMO2, LNX1, LNX2, LOXL1, LOXL3, LPCAT1, LPCAT2, LPL, LRATD1, LRBA, LRFN2, LRFN4, LRFN5, LRIG1, LRP10, LRP1B, LRP4, LRRC17, LRRC34, LRRC42, LRRC4C, LRRC56, LRRC75B, LRRC8B, LRRN1, LRRN3, LRTOMT, LSAMP, LSM2, LTBP1, LUZP2, LY9, LYN, LYPD6, LYRM1, LYRM9, LYST, LZTS1, MAGEE1, MAGEL2, MAGI1, MAGT1, MAMLD1, MAN1C1, MAN2A1, MANEA, MAOA, MAOB, MAP1A, MAP2K3, MAP3K11, MAP3K5, MAP3K6, MAPK10, MAPK14, MARCHF1, MARCKS, MARK1, MARK4, MARVELD2, MAST1, MAST2, MAT2B, MATK, MBD2, MBLAC2, MBP, MCF2, MCM3, MCM8, MCRIP2, MCU, MCUB, MCUR1, MDFI, MDGA1, MDGA2, MDH1, MDK, ME1, MED20, MED28, MEF2C, MEIS1, MEIS3, MESP1, MEST, METAP1, METRN, METTL5, MFAP1, MFAP2, MFF, MFNG, MGAT3, MGAT4A, MGLL, MICAL2, MICU3, MID1, MID2, MIMS2, MINAR1, MINDY1, MINDY3, MLC1, MLEC, MLF1, MLLT10, MLLT3, MNS1, MOB1A, MORF4L1, MOXD1, MPHOSPH6, MPST, MPV17L, MRAS, MRNIP, MRPL11, MRPL3, MRPS27, MRPS33, MSH6, MSN, MSRA, MSRB2, MST1, MT1B, MT1E, MT1G, MT1M, MT1X, MT2A, MT3, MTARC2, MTHFD2, MTMR11, MTPAP, MTUS1, MVB12B, MVD, MX1, MXD1, MXRA8, MYCL, MYF6, MYL6, MYL6B, MYO10, N4BP2L1, N4BP3, NAA20, NACAD, NAGLU, NANOS1, NANOS3, NAP1L5, NASP, NBPF11, NCAPG, NCBP2AS2, NCK1, NCK2, NCKAP5L, NCOA7, NDE1, NDRG1, NDRG2, NDST3, NDUFA6, NDUFAF1, NDUFAF5, NECTIN1, NEFL, NEFM, NELFCD, NELL1, NES, NEURL1B, NEUROD2, NEUROD6, NFATC3, NFE2L2, NFE2L3, NFYA, NGEF, NGLY1, NHS, NICOL1, NIN, NINJ1, NIPAL2, NIPAL3, NIPSNAP2, NIPSNAP3A, NKAIN4, NKD1, NKD2, NKX2-2, NLGN1, NLGN2, NLGN3, NLRP2, NLRX1, NME5, NMU, NNAT, NONO, NOP16, NOS1AP, NOTCH2NLR, NOVA1, NOVA2, NOX4, NOXA1, NPAS3, NPDC1, NPHP1, NPM2, NPNT, NPPA, NPTX1, NPTX2, NQO2, NR2C1, NR3C1, NR3C2, NR4A2, NRG2, NRIP3, NRM, NRN1, NRP1, NRXN1, NRXN2, NRXN3, NSD2, NSMCE1, NSMCE2, NSMF, NSUN7, NT5C, NTM, NTN1, NTNG1, NTNG2, NTRK3, NUBP1, NUDT10, NUDT2, NUDT21, NUDT7, NUP93, NXPH1, NXT2, NYNRIN, OARD1, OCRL, OGDHL, OGFRL1, OLA1, OLFML2B, OLIG1, OMG, ONECUT2, OSBPL6, P2RX4, P2RX7, P3H4, PABPC5, PACRG, PACS1, PACSIN2, PAG1, PAIP2, PAK3, PALLD, PAM, PANX2, PAQR6, PARD3, PARP2, PARP8, PARVA, PARVB, PAX6, PBX3, PBXIP1, PCBD1, PCBP2, PCBP4, PCCA, PCDH10, PCDH11Y, PCDH17, PCDH19, PCDH20, PCDH7, PCDH9, PCDHB15, PCDHB4, PCK2, PCMT1, PCMTD1, PCP4, PCSK9, PDCD2L, PDE11A, PDE1B, PDE2A, PDE4A, PDE4B, PDE4D, PDE9A, PDGFA, PDGFD, PDGFRA, PDGFRB, PDHA1, PDLIM2, PDLIM3, PDLIM4, PDLIM5, PDPN, PDRG1, PDZRN3, PDZRN4, PEA15, PEAK1, PEG10, PFKFB3, PFKFB4, PFKP, PGAM2, PGAP4, PGD, PGM2, PGM2L1, PGP, PGPEP1, PHAX, PHB2, PHF19, PHF21B, PHGDH, PHLDA1, PHLDA3, PHTF1, PHYH, PHYHIP, PIANP, PIAS3, PID1, PIK3C3, PINLYP, PIP4K2B, PIP4P2, PKIA, PKIG, PKNOX1, PKNOX2, PLA2G12A, PLA2G4C, PLAAT3, PLCB4, PLCD1, PLCE1, PLCXD3, PLD3, PLD6, PLEKHA1, PLEKHA4, PLEKHA6, PLEKHA7, PLEKHB2, PLEKHG3, PLEKHH3, PLIN2, PLOD2, PLPP3, PLPP7, PLPPR1, PLPPR5, PLSCR1, PLXNA1, PLXNB2, PLXNC1, PLXND1, PMM1, PMP2, PMP22, PNMA3, PNMA6E, PNMA8A, PNMT, POC5, POFUT2, POLE4, POLR1D, POLR1H, POLR2I, POMT2, PON2, POU2F1, POU3F1, POU3F2, POU3F4, PPA1, PPARA, PPARGC1A, PPARGC1B, PPDPF, PPFIBP1, PPIA, PPIC, PPM1J, PPM1M, PPP1R14C, PPP1R17, PPP1R1A, PPP1R1B, PPP1R26, PPP1R3D, PPP1R9A, PPP1R9B, PPP2R2C, PPP2R5B, PPP3CC, PRAF2, PRAG1, PRDM16, PRDM2, PREPL, PRICKLE1, PRKAB2, PRKAR2A, PRKCB, PRKCE, PRKD3, PRKG1, PRMT6, PRNP, PRPH2, PRR13, PRR29, PRR5, PRR5L, PRRG1, PRRT4, PRSS2, PRUNE1, PRUNE2, PSAT1, PSD2, PSD3, PSEN2, PSMC2, PSMD3, PSME3IP1, PSMF1, PSPH, PSRC1, PTCHD1, PTGDS, PTGES, PTN, PTP4A1, PTPN13, PTPN2, PTPRE, PTPRG, PTPRM, PTPRR, PTPRT, PTTG1, PTTG2, PTX3, PWWP3A, PYCR2, PYGB, QDPR, QKI, QPCT, QPRT, R3HDM1, RAB24, RAB26, RAB31, RAB32, RAB33B, RAB34, RAB39B, RAB3B, RAB42, RAB6B, RAB9A, RAB9B, RAD51D, RAD54B, RADIL, RADX, RAI14, RALY, RALYL, RAMP1, RANBP1, RANGRF, RAPGEF2, RARA, RARRES2, RARS1, RASA3, RASAL2, RASGRP1, RASL10A, RASL11B, RASSF4, RASSF8, RAVER2, RBBP8, RBKS, RBM15B, RBM23, RBM24, RBM28, RBM43, RBMS1, RBMS3, RBMX, RBP1, RBP4, RBPJ, RCAN2, RCAN3, RCC2, RCN1, RDH10, RECK, REEP2, REEP5, RELB, RELL2, REPIN1, RERG, REV1, REV3L, RFTN1, RFTN2, RFX5, RGCC, RGMA, RGS11, RGS16, RGS20, RGS3, RHCG, RHOA, RHOC, RHOQ, RHOU, RIC3, RIIAD1, RIMBP2, RIMS2, RIMS3, RIMS4, RIN2, RINL, RIOX1, RIOX2, RIPK2, RIPOR2, RIT2, RNASEL, RND2, RND3, RNF10, RNF125, RNF128, RNF144A, RNF157, RNF19A, RNF208, ROBO3, ROM1, RORA, RP2, RPA1, RPGR, RPL22, RPP25, RPP40, RPRM, RPRML, RPS6KA2, RRAGA, RRAGC, RRP9, RSPH1, RSPH9, RTL5, RTP1, RUNDC3B, RWDD3, S100A10, S100A13, S100A16, S100A6, S100B, S1PR1, S1PR2, SALL2, SAMD13, SAMD4A, SAMD5, SAP30, SARS1, SASH1, SCAPER, SCCPDH, SCD5, SCG2, SCMH1, SCN2B, SCN4B, SCN8A, SCN9A, SCO2, SCPEP1, SCRG1, SCRN2, SCUBE1, SDC3, SDCBP, SDCCAG8, SDK2, SEC62, SEH1L, SELENBP1, SELENOM, SELENOP, SEMA3C, SEMA4G, SEMA5A, SEMA5B, SEPTIN2, SERHL2, SERINC5, SERPINB6, SERPINB9, SERTAD4, SETD9, SEZ6, SEZ6L, SFMBT2, SFRP1, SGCB, SGCE, SGF29, SGIP1, SGK1, SGSH, SGSM3, SH2D2A, SH2D3C, SH3BGRL, SH3BGRL2, SH3D19, SH3GL1, SH3GLB1, SH3KBP1, SH3RF1, SHC1, SHC3, SHC4, SHD, SHFL, SHISA2, SHISA4, SHISA6, SHISA8, SHMT2, SHROOM2, SIAE, SIK2, SIN3A, SIPA1L3, SIRPA, SIVA1, SKIDA1, SLA, SLAIN1, SLC10A4, SLC12A5, SLC12A7, SLC17A5, SLC17A6, SLC18B1, SLC1A3, SLC1A4, SLC1A6, SLC22A15, SLC24A3, SLC25A14, SLC25A15, SLC25A24, SLC25A25, SLC25A26, SLC25A27, SLC25A37, SLC26A11, SLC27A3, SLC27A5, SLC29A1, SLC2A13, SLC2A4RG, SLC30A10, SLC30A5, SLC32A1, SLC35G2, SLC38A10, SLC43A3, SLC44A2, SLC4A3, SLC4A4, SLC60A2, SLC67A1, SLC6A1, SLC6A15, SLC7A4, SLC7A8, SLC8A1, SLC8A3, SLC9A9, SLFN5, SLIT1, SLITRK3, SLITRK4, SLITRK5, SLITRK6, SMAD9, SMARCA5, SMARCD3, SMG7, SMIM10L2A, SMIM10L2B, SMKR1, SMO, SMOC1, SMS, SMURF1, SMYD2, SNAI2, SNAPIN, SNCA, SNCAIP, SNCB, SNORC, SNRNP200, SNRPB, SNRPF, SNTA1, SNX1, SNX10, SNX2, SNX30, SOCS1, SOCS3, SOD2, SORT1, SOWAHB, SOWAHC, SOWAHD, SOX1, SOX12, SOX2, SOX3, SOX6, SOX8, SOX9, SP2, SP5, SP8, SPA17, SPACA6, SPACA9, SPAG8, SPAG9, SPARCL1, SPATA13, SPATA20, SPATA4, SPATA6, SPATS2L, SPECC1, SPG11, SPHK1, SPHKAP, SPIN2B, SPINT2, SPMIP4, SPMIP6, SPNS2, SPOCK1, SPON1, SPRN, SPRY1, SPRYD7, SPTAN1, SPTB, SPTBN4, SQLE, SREBF2, SRGAP1, SRI, SRPX, SRSF12, SRSF8, SS18L2, SSBP2, SSPN, SSX2IP, ST3GAL1, ST3GAL2, ST3GAL5, ST8SIA2, ST8SIA3, ST8SIA5, STAR, STARD10, STEAP2, STK11IP, STK17B, STK26, STK32C, STK39, STN1, STON2, STOX2, STPG1, STRADB, STRAP, STX16, STX4, STX6, STXBP1, STXBP3, STXBP5, STXBP5L, STXBP6, STYXL1, SULF1, SULF2, SULT1A2, SUMO3, SUN1, SUOX, SUPT3H, SUPT5H, SV2B, SWAP70, SYCE1L, SYNC, SYNM, SYNPR, SYT13, SYT17, SYT3, SYT4, SYT6, TAC1, TACC1, TACR2, TAFA1, TAL2, TANC1, TANC2, TAOK2, TAOK3, TAP1, TATDN2, TBC1D1, TBC1D10A, TBC1D12, TBC1D16, TBC1D5, TBC1D9, TBL1X, TCEA3, TCERG1L, TCF7L2, TDRKH, TEAD1, TENM2, TENM3, TENT4A, TES, TESC, TET2, TEX10, TF, TFDP2, TFPI, TICAM1, TIMM23, TIMP1, TIMP2, TIMP3, TKTL1, TLCD3B, TLE1, TLE2, TLNRD1, TM6SF1, TM9SF1, TMCC3, TMEFF2, TMEM120B, TMEM123, TMEM14C, TMEM150B, TMEM150C, TMEM170A, TMEM179, TMEM185A, TMEM192, TMEM200A, TMEM200C, TMEM229A, TMEM230, TMEM231, TMEM250, TMEM255A, TMEM263, TMEM266, TMEM267, TMEM38A, TMEM42, TMEM44, TMEM47, TMEM51, TMEM63B, TMEM70, TMEM74, TMEM91, TMEM98, TMTC1, TMTC2, TMX4, TNFAIP8, TNFRSF10B, TNFRSF1A, TNFRSF21, TNIK, TNK2, TNR, TOB2, TOX2, TP53BP1, TP53I3, TPD52L1, TPK1, TPM2, TPST1, TRAF4, TRAF5, TRAF7, TRAK1, TRAM1, TRAM1L1, TRAM2, TRANK1, TRH, TRIM13, TRIM14, TRIM36, TRIM44, TRIM47, TRIM56, TRIM59, TRIM62, TRIM69, TRIM71, TRMT1L, TRPM3, TRPS1, TRPV2, TSEN2, TSEN34, TSHZ1, TSHZ3, TSLIG3C, TSPAN11, TSPAN12, TSPAN2, TSPAN33, TSPAN6, TST, TTBK1, TTC3, TTC8, TTLL7, TTYH1, TUB, TUBA1C, TUFT1, TUNAR, TVP23A, TXNDC9, TXNL4A, UBE2D4, UBE2E2, UBE2V2, UBE2Z, UBE3C, UBTF, UBXN6, UCHL3, ULK2, ULK3, UNC13A, UNC45A, UPP1, USP18, VAT1L, VAV3, VCAN, VCL, VDAC3, VEGFB, VEZF1, VPS37D, VPS41, VPS53, VSIG10L, VSNL1, VWA1, VWC2, VXN, WARS2, WDR77, WDR82, WFDC2, WIPI1, WTIP, WWC2, WWTR1, XK, XKR4, YPEL4, YRDC, YY1AP1, ZBED1, ZBTB20, ZBTB34, ZBTB38, ZBTB4, ZC2HC1A, ZC3HAV1, ZCCHC12, ZCCHC17, ZCCHC18, ZCCHC24, ZDHHC11, ZDHHC22, ZDHHC9, ZEB2, ZFAND2A, ZFHX3, ZFP36L1, ZFP36L2, ZFP82, ZHX2, ZIC3, ZIC5, ZMAT3, ZMAT4, ZNF114, ZNF185, ZNF213, ZNF219, ZNF239, ZNF25, ZNF285, ZNF320, ZNF326, ZNF436, ZNF438, ZNF469, ZNF488, ZNF512B, ZNF536, ZNF608, ZNF618, ZNF630, ZNF688, ZNF746, ZNF783, ZNF800, ZNF816, ZNF821, ZNF880, ZNHIT6, ZSCAN31, ZYG11B
Column: 41467_2024_54034_MOESM3_ESM.xlsx-Supplemental_Data_S9-Supplemental_Data_S9_ZRT_gene_identities; 41467_2024_54034_MOESM3_ESM.xlsx-Supplemental_Data_S10-Unnamed_1

Genes (110): ANGPTL4, ARHGEF26, ASS1, BMP7, BTBD17, CA10, CAMK2N2, CCNE1, CIT, CITED4, COL8A1, CPAMD8, DACH1, DIO2, DOCK8, EGLN3, ELN, ERFE, ESCO2, FAM47E, FAT1, FIGN, FIGNL2, FNDC5, FOLH1, GASK1B, GCHFR, GLI3, GPR34, GREB1, GRIN3A, GULP1, GYG2, H3C1, H4C5, HAGHL, ID4, ITGB5, KCNV2, KIF23, KLF15, KLHDC9, KRT1, LFNG, LGALS3, LITAF, LIX1, LMOD1, LOXL1, LY96, MAST4, MBP, ME1, METRN, MLC1, MMRN2, NLRX1, NMU, NOTCH2, NPHS2, NPNT, NSUN7, NTNG1, NUSAP1, OR2T6, P2RY12, PAQR8, PARP4, PAX6, PDLIM3, PLCH1, PLPP3, PTTG1, PTTG2, RAB31, RAMP1, RCN1, RGS20, RINL, RIT2, S100A6, S1PR1, SCG2, SCRG1, SERTAD4, SGCD, SLC17A6, SLC1A3, SLC24A3, SLC4A4, SLC7A11, SOX3, SPARCL1, SPR, ST8SIA3, STPG1, STXBP6, SYK, SYNM, TAC1, TKTL1, TMEM229A, TP53I3, TPD52L1, TREM2, TRIM29, VAT1L, VAV3, VSIR, ZNF157
Column: 41467_2024_54034_MOESM6_ESM.xlsx-Figure2-Figure_2b

Genes (492): A1BG, ABCC8, ACSL1, ACTL6B, ACTN2, ACTR3C, ACVR1C, ADAMTS5, ADAP2, ADGRL3, ADORA2B, AFAP1, AIF1, AK5, AKR1C1, AKR1C3, AKR1C4, ALAS2, ALOX5AP, AMER3, ANGPTL4, AP3B2, APBB1IP, APOC1, APOE, APOL3, ARC, ARHGDIG, ARHGEF7, ARPP21, ASB10, ASCL2, ASPHD1, ASS1, ATAT1, ATRNL1, BCL11A, BEGAIN, BHLHA15, BHLHE41, BICDL1, BRINP1, BRINP2, C11orf96, C19orf38, C1QA, C1QB, C1orf216, C2, C2orf80, C3, C6orf58, CA10, CA11, CACNA1B, CACNA1C, CACNA1H, CACNG8, CADPS, CALB1, CAMKV, CBFA2T3, CBLN2, CCER2, CCK, CCNA1, CCR1, CCSER1, CD300A, CD74, CD8A, CDH11, CDH12, CDH22, CEBPA, CELF4, CHL1, CHRNA4, CHST8, CLCN4, CLDN1, CLSTN2, CLTA, CLTB, CMTM7, CNGA3, CNTN2, CNTN5, CNTNAP5, COL20A1, COL25A1, COL27A1, COLGALT2, CORO2A, CPEB3, CPLX1, CPLX2, CRYM, CSF1R, CSMD3, CTNNA2, CUX2, CX3CR1, CYBB, CYP26A1, CYS1, DACT1, DEGS2, DHRS9, DIO2, DIRAS2, DLG2, DLX1, DLX2, DNM1, DNM3, DOC2A, DOCK4, DPF3, DRAXIN, DSCAM, DSCAML1, DTX1, DYNC1I1, EBF1, EEF1A2, EFNA5, EIF4H, ELAVL4, ELFN2, ELMO1, ELMOD1, EPB41L1, EPHX4, EPPK1, ETS1, ETV5, EYA2, FABP6, FAM110C, FAM135B, FAM163B, FAM167B, FAM184B, FAM222A, FAM81A, FAT3, FBLIM1, FBXO32, FCGR3A, FEN1, FGD3, FGF9, FGR, FHDC1, FLRT1, FLRT2, FNDC10, FOLH1, FOLR2, FPR1, GAB2, GABBR1, GABRG2, GALNT3, GASK1B, GCHFR, GDAP1L1, GDPD5, GGTA1, GLRA2, GLS, GNAO1, GNAS, GNL1, GOLGA7B, GPD1, GPR26, GPR34, GPR85, GREB1, GRIK1, GRIK2, GRIK3, GRIN3A, GRM1, GTF2H5, GUCA2B, H3C1, H4C13, H4C6, HACD1, HAVCR2, HCLS1, HCN1, HCST, HECW1, HEY2, HIVEP3, HLA-DRB1, HLA-DRB3, HMGA2, HMGCS1, HMOX1, HPGDS, HRH2, HS3ST1, HTR5A, ICA1, IDS, IFI30, IGF1, IGFBP3, IGFBP5, IGSF21, IL10RA, IL6R, INA, INAVA, INKA1, INPP5D, INSYN2A, IPCEF1, ITGB2, ITPKA, JAKMIP1, JPH4, KCNA5, KCND2, KCNF1, KCNIP3, KCNK10, KCNK3, KCNMB2, KCTD12, KIF26A, KIRREL3, KLHL14, KLHL35, KRT1, KRT31, LAMB3, LAPTM5, LAT2, LCP1, LHFPL4, LHX6, LMTK3, LNX1, LPL, LRCH1, LRFN2, LRRC55, LRRC7, LST1, LY86, LY96, MAP4, MAPT, MARCHF4, MATN3, MBOAT1, MBP, MCAM, MDGA1, MEAF6, MEIS3, MFSD6, MGST1, MMEL1, MOGAT2, MPP3, MYL4, MYO1F, MYO5B, MYRIP, MYT1L, NEBL, NECAB1, NEFM, NFE2L3, NIT2, NKD2, NKX2-2, NKX6-2, NMNAT2, NPAS1, NPNT, NPPA, NPY, NRIP3, NRSN1, NRXN3, NSG1, NTNG1, NUDT14, NUDT16, NUP93, NWD2, NXPH1, NXPH3, NYAP2, OLFM3, OLIG1, OMG, ONECUT2, OSBPL10, OSCAR, P2RX7, P2RY12, PACSIN1, PAK5, PBX3, PCDH10, PCDH19, PCSK1N, PCSK9, PDE1B, PDE2A, PDE4D, PDE4DIP, PDGFRA, PDZRN3, PDZRN4, PGAM2, PGBD5, PHACTR1, PI4K2B, PKDCC, PLA2G4C, PLA2G7, PLCXD3, PLEK, PLK2, PLPPR5, PLXDC2, POLE2, POU2F2, PPFIA3, PPP1R14C, PPP1R1A, PPP1R1B, PPP2R2C, PRDM11, PRICKLE2, PRPH2, PRRT4, PTPRR, PTPRT, PYCARD, PZP, RAB3A, RAB3B, RAB3C, RAI2, RALYL, RASAL3, RASGRP2, RASL10A, RASSF5, RBFOX1, RBP1, RBP4, RCAN2, REP15, RERG, RFTN1, RGS10, RGS20, RHBDF2, RHCG, RHOJ, RIMBP2, RINL, RIPOR2, RNF125, ROPN1L, RPL28, RPL37, RPRM, RPRML, RUNDC3B, RUNX1T1, RUSC2, S100A10, S100A11, SAMD5, SCG3, SCGN, SCN2B, SCN3B, SCP2, SCUBE1, SDK2, SEMA3C, SEPTIN6, SEZ6L2, SFXN3, SGIP1, SH3BP2, SH3BP5, SHD, SHISA6, SHROOM2, SHTN1, SIAH3, SLA, SLC15A3, SLC1A1, SLC24A2, SLC32A1, SLC35F3, SLC37A1, SLC67A1, SLC6A6, SLC7A7, SLC7A8, SLC8A2, SLC8A3, SLIT1, SLITRK1, SLITRK5, SLITRK6, SMPD3, SNTG2, SOCS3, SOWAHD, SP5, SPHKAP, SPMIP2, SPOCK1, SPP1, SPRN, SPRY4, SRRM4, ST18, ST6GAL1, ST8SIA2, ST8SIA3, ST8SIA5, STAB1, STXBP5L, SULF2, SVIP, SVOP, SWT1, SYBU, SYK, SYNDIG1, SYNGR3, SYNPR, SYT13, SYT16, SYT6, TAC1, TAFA1, TAGLN3, TBC1D30, TENM2, TES, TMC6, TMCC3, TMEFF2, TMEM130, TMEM179, TMEM200A, TOX2, TRAK2, TREM2, TRIM62, TRIM67, TRIM71, TRPC4, TTC9B, TUBA4A, TUNAR, TYROBP, UNC79, USP54, VAMP8, VASH2, VSIG4, VXN, WNT5A, XKR4, YPEL4, ZCCHC12, ZDHHC23, ZFP36, ZNF365, ZNF467, ZNF540
Column: 41467_2024_54034_MOESM6_ESM.xlsx-Figure2-Unnamed_31

Genes (70): ACTC1, ARAP2, CA14, CACNA1C, CCDC3, CCDC85A, CDH12, CEBPB, CENPH, CENPN, CHRM3, CHST2, CHST8, CLCN4, CPNE5, CRB1, CUX1, DHRSX, DMRTA2, DNAJC12, DUSP4, EFNA5, EMX2, ERFE, FBXO32, FOCAD, FRAS1, FRY, GLIPR2, GNAO1, HAUS6, HMMR, JAM2, KCTD1, KIAA0319, KRTAP10-10, LPL, LSM2, MDK, MID1, NEFM, NGEF, NPNT, PCDH11Y, PCDH9, PCSK9, PHLDA1, PIK3C3, PRKCE, R3HDM1, RAB34, RARRES2, RASL11B, RBM24, SAP30, SCUBE1, SLITRK5, SMOC1, SV2B, SYT13, TAL2, TENM3, TFDP2, TMEM179, TMEM98, TRAF5, UNC13A, VCAN, VSNL1, ZNF219
Column: 41467_2024_54034_MOESM6_ESM.xlsx-Figure4-Unnamed_5

Genes (46): ACOT4, ADGRB3, AFF2, ANKRD35, ANKRD45, ARL9, C2orf15, CALHM6, CD99, CDC42EP4, CEBPB, COL9A3, DIRAS2, DNAJC12, DNPH1, EFEMP2, EMID1, FAM110B, FAM168A, FBXO15, FBXO32, GREB1, HENMT1, HS6ST1, INSM1, JAM2, LHFPL2, MYCL, NFE2L3, NMU, NPTX2, PCDH7, POC5, PPIA, PPP1R1B, PRKG1, PTPRM, RARRES2, SAMD13, SLC10A4, SLC22A15, STON2, STXBP5L, TNFRSF10B, ZBTB34, ZEB2
Column: 41467_2024_54034_MOESM6_ESM.xlsx-FigureS14-Unnamed_1

Paper: PMC11549424
